Paper: PMC2633618
Gene lists read by software from the paper's tables and supplementary files (Rummagene). Names were converted to human gene symbols, whatever the organism studied; row order is not kept.

Column: ppat.1000296.s010.xls-Sheet1-Unnamed_2
Caption: of genes associated with an inflammatory response only in PTs (Figure S3, blue bar; **Table S6**)  Genes up-regulated at d45+ in PT blood(0.02 MB XLS)  Click here for additional data file
Genes (62): MAPK8IP3, OAS1, SLC43A3, GBP5, TRIM14, PAK4, SPG7, BMP1, ABHD8, RABL2B, ISG20, MED16, PHOSPHO1, SAMHD1, RHBDL1, TSNARE1, AURKC, APOL1, APOBEC3B, MX1, PRRC2A, ISG15, TOR1B, TPGS1, MACROH2A2, LAP3, DVL2, DOT1L, RAB1B, SMTN, APOL3, IFI27, DKKL1, RSAD2, KLC3, PLA2G4C, SCO2, KAT2A, LGI4, CNIH2, HMOX1, APOL4, RTP4, SMYD5, NDST2, IRGC, GBP3, RTCB, MX2, KLF4, GAS7, CTSB, CD68, MAFB, CDHR5, USP18, TENT4A, JUP, EIF4EBP1, ATP1A3, APOL2, PIK3AP1

Column: ppat.1000296.s006.xls-Sheet1-Unnamed_1
Caption: d-14, respectively. Gene names for B and C are listed in Tables S1 and **S2**  Immune response genes(0.03 MB XLS)  Click here for additional data file
Genes (75): PTPRJ, ZBTB32, BTK, DEFA3, NFX1, LTC4S, CXCL1, CCL2, LGALS3, ARF6, SERPINB9, CLEC7A, GZMA, IKBKB, ACP3, JAG2, IER3, PSIP1, CTSC, APOBEC3F, MX1, CXCL10, LY75, THY1, CEBPA, YARS1, PLA2G6, TNFRSF17, NCR3, KLKB1, TLR2, OAS3, RARA, COL17A1, C7, CD8A, AZU1, IL10, MADCAM1, CCL3, FLT3LG, NCF2, B4GALT1, IL12RB2, NLRP3, TLR8, IRF4, PPIA, CCR2, PTPN1, CCL25, APOBEC3B, FCER2, GZMB, CFLAR, PSME2, KLRC1, IRF7, LYZ, CCL11, PSME1, CCR5, CD86, GTPBP1, CXCL9, PLA2G7, IL10RB, CD34, CCL17, HARS1, CSF2RA, CD33, IFITM2, FCGR3B, CD84

Column: ppat.1000296.s013.xls-Sheet1-Unnamed_1
Caption: 106 genes in the colon that distinguished pathogenic and non-pathogenic infections (Figure 2C and **Table S9**)  Colon d45 species ANOVA(0.03 MB XLS)  Click here for additional data file
Genes (102): NR1H3, MAL, USF1, ABI3BP, WNT3, AFAP1, COBLL1, CKM, FN1, ADGRF1, TMEM156, TULP4, SERTAD4, DHDH, VIPR1, AGPAT5, GGTLC2, XPNPEP2, DNAJC15, EGFL6, CELA3A, CAPN13, TMEM270, TMC4, ART3, KIF5B, PDE2A, TFEC, ASMT, MYOM2, MX1, HSPA6, ABTB2, RNF175, NFIA, SYNE1, GNB5, MT1B, CEACAM1, SARNP, TLR4, RGS1, PARP1, NOCT, DUSP8, KCNN3, RCAN2, APOB, KLK15, LBH, BEST2, IFI27, CSF3, PSMD12, DIP2C, GGT1, IKBKE, ADAMTS1, RHPN2, HSPA8, COL4A2, SULT2A1, MYOF, MMP11, MAPK1IP1L, MT1G, KLHL26, ADCY4, DEFA6, PITX2, DLK2, RHOB, GPRC5B, PRDX6, CHAD, ALOX12, SMG5, CEACAM7, LTN1, TCN2, ZNF541, LINS1, CRB3, CRYBG2, DSC2, ACTC1, RPL37A, CCL20, HSPB2, RNF216, SYNPO2, IFI6, PRNP, CXCL9, FGD3, PASD1, C8orf33, PRSS23, SERHL2, ME2, NEDD4L, OR10T2

Column: ppat.1000296.s009.xls-Sheet1-Unnamed_1
Caption: by AGM time ANOVA, one quarter were less induced or down-regulated by day 45+ (**Table S5**)  Genes less-induced at d45+ in AGM blood(0.02 MB XLS)  Click here for additional data file
Genes (25): LY6E, APOL4, IFI27, OASL, AGTRAP, GBP5, USP18, MX1, IFIT1, APOL1, GBP1, ISG15, ISG20, IFIT3, MX2, XAF1, JUP, APOL3, IFI35, HERC6, CXCL10, EPSTI1, DHX58, RTP4, OAS1

Column: ppat.1000296.s007.xls-Sheet1-Unnamed_1
Caption: showed increased expression only in PTs but decreased expression or no change in AGMs (**Table S3**)  Genes uniquely induced in PTs(0.03 MB XLS)  Click here for additional data file
Genes (130): WDR5, STRN, VWA8, AUNIP, TRIM51, GABPB2, LETM2, SOAT1, MANF, RUFY4, MRPL3, SLC16A1, NIT2, CTSC, RNF144B, PERP, IL12RB2, IFIT1B, ACP3, MRPS16, CMSS1, KCNE5, YWHAE, GLOD4, CD84, TSLIG3A, SEPHS2, GALNT2, TBX5, LY75, PLA2G7, PLEK, GFPT1, UBASH3B, NDRG3, TFRC, GIGYF2, CCL3, SLC35D1, GPNMB, POLR3D, EME1, PIGB, DPYD, VCPKMT, SRBD1, TFEC, DIMT1, FBXO5, EOLA1, CXCL1, H2BC5, GBP3, ALPK1, PTPRJ, TXNRD1, JOSD1, PGAM1, CSF2RA, NFKBIB, SMPDL3A, CENPO, LMAN1, RRM2, CAMK2D, NUP88, APOBEC3B, TLR8, ARF6, PANX1, STRAP, FOCAD, RDH11, MCEE, KLRC1, IRF4, PDCD1LG2, EML4, ADSL, LGALS3, DONSON, GRM8, IDE, OXER1, FCGR3B, PSAT1, DPH3, KCTD14, PSMD1, LITAF, BZW2, GM2A, MARCHF2, CNOT9, TSLIG2, PIGX, WDR91, NDUFAF6, ATIC, FH, CEACAM6, SNRPD1, TSR1, TPTE2, SOD2, ATP1B3, TNFRSF17, SEC23IP, GLRX, NSUN6, HK3, CLEC4A, MB, HNRNPC, NSD2, FUS, TMEM201, GINS2, EPHX4, NUP98, SIGLEC12, BCAT1, CXCL9, RARRES1, UBN1, TMT1B, MYO1G, CCL17, ABHD5, TIPIN

Column: ppat.1000296.s005.xls-Sheet1-Unnamed_1
Caption: expression relative to d-14, respectively. Gene names for B and C are listed in **Tables S1**  Cell death genes(0.02 MB XLS)  Click here for additional data file
Genes (54): DNASE1L3, TOPBP1, CCAR1, TXNRD1, RAD51D, CEACAM6, INPP5E, LMNB1, MGMT, CFLAR, SOD2, PML, RASSF1, NFKBIB, TRADD, ENO1, UNC5B, BAG3, GABPB2, HRK, EIF4G2, CAMK2D, PRKDC, IER3, DUSP5, CEBPA, GRIA2, IKBKB, KLRC1, PAK1, IDE, TFRC, MYCN, PLA2G6, GLRX, DLST, THOC1, LGALS3, STK11, YWHAE, S100A1, AZU1, BTK, ASAH1, HK2, CDKN2D, BNIP1, PDZK1, CDC42, AXL, RARA, FCGR3B, RRM2, TBX5

Column: ppat.1000296.s011.xls-Sheet1-Unnamed_1
Caption: decrease, only in PTs, in expression levels of most genes at peak viral load (**Table S7**)  Genes down-regulated at day 10 in PTs(0.05 MB XLS)  Click here for additional data file
Genes (258): CAMK2D, TMEM156, SNRPB, ECE2, CARD14, AQP1, NPM2, ETNK2, PYCR1, STAM, HBM, BAX, SPRYD3, KRT31, SPEF1, HGFAC, CD177, NOS2, ENO2, KCND1, LRFN2, SP7, PCGF2, NTAN1, SLC25A13, NPAS2, GPHA2, MAPK15, RFNG, AEN, PCOLCE, TNK1, ADAMTS15, OR10H2, NAT14, BACE2, PNCK, CAVIN1, JUND, NRF1, ASPH, POU2F3, KRT73, PRDM11, OR1N2, SDC4, ST3GAL3, SMPD3, H2BC26, TBC1D13, GUCA2A, PGLYRP3, MACROD1, OLFM2, ATN1, DIP2A, CLDND1, TESC, STC2, LGALS14, PHKA1, P2RY11, POC1A, ZNF341, SHISA4, CDR2L, SPTBN1, OLFML1, DIS3L2, PTGDR2, MAD2L1BP, EGR3, LAMA3, GSTM2, PLA2G15, PAX3, NPBWR1, SACK1A, FARSA, PTPRH, OR5T1, C11orf68, PRR3, PLD3, SLC17A9, NUCKS1, TM9SF1, UBQLN4, FKBP14, GOLGA1, ASIC3, ISCA1, OR9I1, SLC60A2, DRC7, GABRD, SLC25A39, AKAP9, PITX3, FBLIM1, CAPN11, CRIP2, KLK11, PDE4A, FGF10, CALHM3, MFN1, SH3BGRL, MACO1, CBLN4, TSHZ2, ODF4, LDLRAP1, GSTP1, VTCN1, ABHD11, RGS8, IRAK1, GALT, DNPH1, PCDHGA7, CPNE9, NOTUM, CTU1, HSPB7, DUSP2, PEX5L, PRSS33, LGALS13, TUBG2, NSD3, MLH3, NOSTRIN, IL33R, ABL1, MEP1A, TUBA1A, PDLIM7, SERPINA12, PRKD2, DTNA, IGFBP3, PIK3R2, USP11, PLG, CYP11B2, TGM6, KCNK9, MTFP1, TBX4, ADCYAP1R1, ZNF35, KGD4, NGFR, RRAS, OLIG2, C12orf57, ARL4A, CLEC3B, TMCC3, STK32C, JUP, DNAAF5, ACY1, CCKBR, PAPOLG, FBXO2, MAP4K1, HBZ, PTPN9, C1QTNF5, SPATA2, IFT20, PHYHIP, TMC8, MOGS, HBG2, SLC9A2, CLIC5, SLC25A45, MAGEC1, MAX, MRO, ALDOC, IL12RB1, TH, FTCD, BCAS4, ZDHHC1, CFP, ACOT11, HEXA, PHYHD1, PCSK7, CMA1, FBXL17, CSF1, PPT2, CXCL16, ALX4, SLC22A8, CYP8B1, RHPN1, KRT85, IL11RA, TCP1, RAET1E, ZNF333, PLSCR3, MEIOB, VPS52, ZNF337, C19orf53, PALM, CCNF, TBCB, ADAMTS16, KCNJ9, C1R, SPINK6, HBQ1, SLC39A5, FAM3D, PGA5, DCUN1D5, PLA2G3, MT3, ELAPOR1, C20orf141, VTN, TMEM79, COPA, DCAKD, AP1M2, GPX4, PODXL, U2AF1L4, ZSCAN10, KRT4, IQCF1, RHOQ, HDAC5, PSD, RHOD, TUBA3C, EIF5A2, MIA, COQ4, EFEMP2, OPLAH, HYAL3, MYO6, GTSE1, NDRG2, PGC, GABRB1, FEV, ASPSCR1

Column: ppat.1000296.s008.xls-Sheet1-Unnamed_1
Caption: the LN d10 ANOVA, 108 genes were identified as significantly induced only in AGMs (**Table S4**)  Genes uniquely induced in AGMs(0.03 MB XLS)  Click here for additional data file
Genes (100): ADGRA1, MRPL24, DCP1A, MED24, HES6, STK11, PRSS22, GPR27, JAG2, SNRPG, RAMP3, KCNA3, THY1, LCN15, RAB11B, TUBA1A, CD33, NXNL2, EVA1C, ORMDL3, GJA3, CLIC3, SEMA3F, LRCH3, GPRC5C, TMEM132A, OLFML2A, UNC5B, PAPLN, FGF17, JSRP1, DNAJB13, CAMK1D, HDAC10, HYAL2, IL34, CCDC197, ADCY4, MEIOB, HS3ST2, AKAP17A, NMB, TNRC6C, KLHL34, NUCKS1, IER2, CGB5, NOVA2, LAIR2, MED16, P2RX2, H1-0, HAPLN3, EVX1, SYNE2, TAMALIN, DNASE1L3, CIART, TSPAN10, TFPT, H2AC25, HS3ST3A1, OPLAH, PDE6G, CDC42EP1, MYCN, RAD54L2, SCG5, OR10A6, GTPBP3, DUSP5, GPR157, FSCN2, DEFB126, OTOF, CCDC74B, DEFA3, FKBP9, KCNE4, TRADD, TEKT1, MAPKBP1, RARA, BARHL1, COL17A1, EMILIN1, FPR3, NDE1, HIGD1B, PBX2, CCL25, CGN, CD34, AXL, WNT11, ZACN, LTC4S, C19orf12, RAPH1, CCDC74A

Column: ppat.1000296.s012.xls-Sheet1-Unnamed_1
Caption: in the day 10 colon ANOVA, 74 were highly induced only in the PTs (**Table S8**)  Genes up-regulated in PTs from d10 colon species ANOVA(0.02 MB XLS)  Click here for additional data file
Genes (72): ANXA8L1, EME1, PGD, CXCL13, LCN2, OR11H6, GPX2, SOD2, TIPE3, PLEK, DUOXA2, APOBEC1, DEFA6, ARHGDIG, GJA1, TNFRSF6B, SPRR4, SPOCK1, PI3, FGR, CXCL6, ITGB6, GFPT2, EOLA1, PPME1, TCN1, RGS16, ARTN, REG1A, S100A9, FCN1, ADGRG7, SAA1, MYOM1, CLEC4A, TGM3, ASS1, C4BPA, LRIG3, TF, PSG5, BCL2A1, FNDC11, ACOT7, CEBPB, TBXAS1, CD14, SERPINB1, CFAP46, TLR2, ACP3, CFB, SAA4, PF4V1, DOC2A, DUOX2, OLFM1, LTK, STING1, REG1B, TNIP3, SLC28A3, SLPI, SAA2, BORA, DMBT1, CEACAM1, KYNU, ANKRD22, BLVRA, S100A8, HJURP
